Gene lists read by software from the paper's tables and supplementary files (Rummagene). Names were converted to human gene symbols, whatever the organism studied; row order is not kept.

Genes (36): ACTC1 ACTN1 ACTN2 ANXA11 ANXA6 CAMK2D CASQ2 CAVIN1 CLTC CSRP3 CTTN DES DMD DSP DYNC1H1 GJA1 HRC MB MSN MYBPC3 MYH6 MYH7 MYL7 MYOM1 MYOM2 MYOM3 NIPSNAP3A S100A13 SLC25A24 SLMAP TNNC1 TNNI3 TNNT2 TPM1 TPM3 ZYX
Column: Table_2.XLSX-DATA-Gene_name
Caption: (accounting for 27% of the total AF/SR differentially expressed Kac sites) (Figure 8 and **Supplementary material 2**)  Click here for additional data file

Genes (87): ACAA2 ACADM ACADVL ACAT1 ACO2 ACOT1 ACOT13 AK2 ALDH2 ALDH4A1 ALDH5A1 ALDH6A1 ALDH9A1 ATP5F1A ATP5F1B ATP5F1C ATP5F1D ATP5IF1 ATP5PB ATP5PD ATP5PF ATP5PO BCAT2 BCKDHA CKB COX4I1 COX5A COX7A1 COX7A2 COXFA4 CRAT CS DBT DECR1 DLD ECH1 ETFB ETFDH FABP3 FAHD2A FASN FH GAPDH GBE1 GOT2 HADHA HIBCH HK1 IDH2 IDH3B IDH3G IVD LDHB MCEE MDH1 MDH2 ME2 MECR MT-ATP8 NAXE NDUFA8 NDUFB3 NDUFB6 NDUFS1 NDUFV2 NFS1 NIPSNAP2 NNT OXCT1 PARK7 PCCA PDHX PGAM2 PSAP PSMB3 PYGB RIDA SDHA SLC25A11 SLC25A12 SLC25A13 SLC25A4 SUCLG2 TMLHE UQCRB UQCRC1 UQCRC2
Column: Table_1.XLSX-energy_metabolism-Gene_name
Caption: (accounting for 48.3% of the total AF/SR differentially expressed Kac sites) (Figure 7 and **Supplementary material 1**)  Click here for additional data file

Paper: PMC9513032
